Paper: PMC5510834
Gene lists read by software from the paper's tables and supplementary files (Rummagene). Names were converted to human gene symbols, whatever the organism studied; row order is not kept.

Column: pone.0179924.s002.xlsx-NEC_LGD-Unnamed_30
Caption: 80% of total reads supported the variant allele (See S1 Table for GAERS and **S2 Table**)  List of genes showing missense codon specific to NEC compared to BN reference genome (i.e., absent in GAERS).(XLSX)  Click here for additional data file
Genes (41): ACTG2 AKT2 ARVCF ATP12A BNC1 CD163 CFHR4 COL4A2 DHRS7C DLG4 DNAAF9 DNAJC14 DNALI1 ENAH GBP1 HNRNPA1 KRTAP19-1 LCN2 LRIF1 LTBP2 MGAM MGAT4A MIF NLK OR14A16 PGLYRP3 PRL PROM1 QTMAN RFC4 SCNN1B SCUBE2 SH2D5 SPG11 SPIN2B TCERG1 TNK1 TSLP ZBED4 ZC3H15 ZNF326

Column: pone.0179924.s002.xlsx-NEC_MISSENSE-Unnamed_30
Genes (1074): AASDH AATF ABAT ABCA3 ABCA4 ABCA7 ABCC10 ACKR1 ACOT11 ACOX2 ACP2 ACSM5 ACTG1 ACTN3 ACTR2 ADAM32 ADAM9 ADAMTS18 ADAMTS3 ADAMTSL3 ADAP2 ADGRF4 ADGRG7 ADGRL3 ADH1A ADH1B ADTRP AFG3L2 AGBL4 AHCY AHNAK AHNAK2 AIMP2 AK9 AKAP10 AKAP13 AKR1B10 ALDH1L2 ALDH3A2 ALDH3B2 ALDOA ALK ALMS1 ALPK2 ALS2CL AMPD2 AMY1C AMZ1 ANKDD1B ANKRD12 ANKRD26 ANLN ANXA7 AOAH AP4E1 APBB1IP APC2 APEX2 APOB APOBR ARHGAP12 ARHGAP15 ARHGAP20 ARHGAP31 ARHGEF11 ARHGEF12 ARHGEF40 ARHGEF5 ARHGEF6 ARHGEF7 ARID1B ARMC5 ARMH4 ARPC1A ARPC3 ARRB1 ARVCF ASB18 ASPH ASPM ATG7 ATM ATOH8 ATP11B ATP5MF-PTCD1 ATP5PO ATP6V0A2 ATP6V0A4 ATP6V1H ATP9B AURKB AVL9 AXL BAHD1 BAIAP2L1 BASP1 BCAN BCAR1 BIK BLM BLTP3A BNC1 BRD8 BRF1 BRIP1 BRMS1 BSCL2 BTN1A1 BUB1B BUD13 C19orf33 C1orf87 C2CD3 C4A C8A CABIN1 CALD1 CAMP CAPN13 CAPN8 CASP3 CASR CATSPERG CAVIN2 CC2D2A CCDC121 CCDC14 CCDC141 CCDC167 CCDC17 CCDC34 CCDC54 CCDC83 CCL24 CCL5 CCN1 CCNF CCSER1 CD160 CD163 CD207 CD46 CD5L CDCA7 CDCP2 CDH12 CDH26 CDH3 CDK2AP2 CDRT15L2 CDV3 CDY2A CEACAM5 CENPE CENPF CEP104 CEP162 CEP164 CEP57L1 CERCAM CES1 CFAP206 CFAP54 CFH CFHR1 CFHR2 CFHR4 CHCHD3 CHLSN CHP2 CHRDL2 CHRNA10 CHRNA3 CIC CIDEA CIZ1 CLCA2 CLCA4 CLCNKA CLCNKB CLEC4A CLEC4E CLIP2 CLN3 CLSPN CMC2 CMYA5 CNTNAP5 COG4 COL11A1 COL15A1 COL27A1 COL4A2 COL6A6 COL7A1 COL8A1 COX10 COX7A2 CPA6 CPLANE1 CRB1 CREB3 CRNN CRYZ CSF1R CSF3R CSMD1 CSMD2 CTBS CTSE CTSS CYP11B1 CYP11B2 CYP2D6 CYP2J2 CYP4A11 CYP4A22 CYP4F3 CYREN DAB1 DBF4 DCBLD2 DCDC1 DCHS2 DCPS DCSTAMP DCTPP1 DDX49 DDX52 DDX56 DELE1 DENND4B DGKB DLG1 DLG4 DLGAP2 DLK2 DMAC2 DMGDH DMRTA1 DNAAF10 DNAH7 DNAH9 DNAJC10 DNAJC14 DNM3 DNPH1 DONSON DPYS DRC11 DSC1 DSC2 DSG1 DSG3 DSG4 DST DTL DTWD2 DYSF E2F8 EARS2 EDARADD EEA1 EFCAB13 EFEMP1 EIF2AK1 EIF2B2 EIF2B5 EIF5 ELF2 ELF5 EMILIN3 EML4 ENPP4 ENTREP1 EPB41 EPB41L4A EPC1 EPCIP EPG5 EPHX1 EPM2AIP1 ERICH5 ERMAP ESAM ESRRG EXD1 EXPH5 F13B FAAP100 FAAP20 FABP6 FAM114A1 FAM120B FAM135A FAM135B FAM151A FAM81A FANCD2 FASTKD4 FAT3 FBXO30 FBXW12 FCGBP FCSK FETUB FGB FGD4 FGD6 FGFBP1 FGFR2 FHDC1 FILIP1 FLG2 FLVCR2 FMO3 FMOD FNIP2 FOS FPR2 FRAS1 FSD2 FTSJ3 FYB2 FYCO1 FZD6 GALK2 GALNT14 GALNT18 GAREM1 GARIN2 GAS2L3 GATAD2A GBE1 GBP1 GBP5 GCA GCDH GIPC1 GJB4 GLDN GLE1 GLI2 GLIS3 GLP2R GMEB2 GNAL GOLGB1 GOLIM4 GP2 GPAT2 GPATCH8 GPHRB GPR137B GPR15 GPR156 GPR15LG GPR37L1 GPRIN3 GRAMD2B GREB1 GRIA1 GRID1 GRID2IP GRM1 GSDME GSTM1 GSTM5 GSTT1 GTF2IRD2B GUCY2D H6PD HAAO HACL2 HAPLN1 HAVCR1 HBG2 HCAR1 HCCS HDAC6 HECW1 HELZ HELZ2 HGSNAT HIPK3 HIVEP2 HIVEP3 HMCN2 HMGB1 HMGXB3 HNRNPA2B1 HOOK3 HRNR HSDL1 HSDL2 HSH2D HTRA4 HYDIN IARS1 IDO2 IFIH1 IFNL2 IGLL1 IGSF11 IL17RC IL22RA1 IL24 IL27 IL4I1 INF2 INTS12 INTS2 IQCF1 IQCF3 IQCN IRGC IRGM ITFG2 ITGA1 ITGA2 ITGA2B ITGAD ITGAL ITGAM ITGAX ITM2A IVD IVL JMJD7-PLA2G4B JSRP1 KANK1 KANK4 KARS1 KCNA6 KCNG3 KCNH7 KCNH8 KCNQ2 KCNU1 KCP KEL KIAA0586 KIAA1143 KIAA1328 KIAA1549 KIAA1549L KICS2 KIF15 KIF18A KIF18B KIF2B KLHDC7B KLHL22 KLHL25 KLHL31 KLHL40 KNTC1 KRT20 KRT33A KRTAP16-1 KRTAP20-2 KTN1 KYNU LACC1 LAT2 LAYN LEF1 LETM2 LIMD1 LIPF LIPT1 LMTK2 LPCAT2 LPCAT4 LPIN3 LPP LRATD2 LRCH3 LRFN1 LRRC19 LRRC25 LRRC58 LRRC8D LRRK1 LRRN3 LRRN4CL LTBP4 LTK LY75-CD302 LYPLA1 MAGEB2 MAGED1 MAGI3 MAN1A1 MANBA MAP4 MAP4K1 MAP6 MAP7D1 MAP9 MAPKAPK5 MAPKBP1 MARCHF1 MARK1 MASTL MAT2B MATN2 MCM9 MCMDC2 MECR MED13 MEGF8 MEGF9 MEIOC METTL22 MFSD12 MFSD6L MGA MGAM MGAT4A MICAL1 MIF MKX MLC1 MLH1 MLH3 MMP26 MMRN1 MMRN2 MNMIP1 MOCS2 MOGAT2 MRAP MRC2 MRGPRF MRGPRX1 MRGPRX2 MRPL11 MRPL13 MRPL16 MRPL41 MRPL50 MRPS10 MRPS11 MRTFA MS4A14 MS4A2 MS4A4E MS4A6A MSI2 MTERF2 MTF2 MTUS2 MUC15 MUC20 MUC4 MVP MYLK MYO15A MYO19 MYO3A MYO3B MYO5B MYOCD MYOM2 MYOM3 MYT1 NAA50 NACAD NAIP NANOGP8 NAPEPLD NAT2 NAT8 NBEAL2 NCAN NDST3 NDUFAF6 NEB NEDD1 NEIL3 NEK4 NEK5 NEMF NES NEU2 NFATC2IP NFE2L3 NFKB1 NGB NHSL3 NIN NIPAL1 NIPAL2 NIPBL NLK NLRP10 NME6 NMI NOB1 NOD2 NOL8 NOP16 NOSTRIN NOTCH3 NR2C1 NRAP NRXN3 NTRK3 NUAK2 NUDT12 NUDT17 NUDT9 NUMA1 NUMBL NUSAP1 NXF1 NXPE1 NXPE2 OAS1 ODC1 ODF2L OGDH OMD OR10K2 OR11G2 OR11H6 OR12D2 OR14A16 OR14J1 OR1F1 OR2A2 OR2A42 OR2F1 OR2G3 OR2J3 OR2V1 OR2Y1 OR4F15 OR4F6 OR4K14 OR4K5 OR4L1 OR4M1 OR51A7 OR51B6 OR51C1 OR51E1 OR51E2 OR51G1 OR51G2 OR51I2 OR52B4 OR52E2 OR52K1 OR5K4 OR5P2 OR5P3 OR6B2 OR6B3 OR7A5 OR7C1 OR7C2 OR8B2 OR8B3 OR8B4 OR8D1 OR8D2 OR8G1 OR8G3 OR9A4 OSBPL3 OTOG OTULIN OXR1 P2RY10 P3H1 PACSIN3 PAH PALM2AKAP2 PALM3 PAQR9 PARP3 PARP6 PARPBP PCARE PCDH1 PCDH12 PDCD2 PDE4C PDE6A PDIA3 PDIA4 PER3 PEX10 PEX11G PEX6 PGBDF PGLYRP2 PHACTR2 PHB2 PHC1 PHC2 PHGDH PHLDB3 PHLPP1 PHYKPL PI4KA PIGK PIGZ PIK3R6 PITPNM2 PITRM1 PKD1L2 PKD1L3 PKD2L2 PKHD1 PKHD1L1 PLA2G4E PLAT PLCH2 PLD1 PLD4 PLEKHD1 PLEKHG2 PLEKHH1 PLEKHH2 PLPP4 PLPPR3 PLPPR5 PLRG1 PLXNB1 PMS2 PNP PNPLA1 POLD2 POLK POLM POLQ POLR1A POP1 POR PPHLN1 PPID PPIL2 PPP4R1 PRC1 PRDM9 PREX2 PRL PRMT3 PROM1 PRR11 PRR4 PRRT2 PRSS36 PRTFDC1 PRUNE1 PRX PSMD8 PSME1 PSRC1 PTBP1 PTCD1 PTCD3 PTGR2 PTH1R PTPDC1 PTPN12 PTPN5 PUM2 PYROXD1 QPRT RABEP2 RADIL RAE1 RALGDS RAP1GDS1 RASAL3 RBM19 RBM43 RBPJ RCCD1 RCSD1 RDM1 RELCH RELT RFC4 RFT1 RFX5 RGN RHBDD2 RNASE11 RNASE2 RNF112 RNF135 RNF168 RNF213 RNPEP ROM1 RPAP1 RPGRIP1L RPL7L1 RPS6KL1 RPTN RRM2B RRP9 RSPH10B RTP4 RUFY1 RUNX2 RXFP1 RXFP2 RYR1 RYR3 SACK1B SACK1G SAG SALL3 SAMD4B SAR1A SARM1 SART1 SASH1 SAXO5 SCN2A SCUBE2 SEC23B SECTM1 SEMA3D SEMA6D SGO1 SH2D6 SI SIPA1L1 SIPA1L3 SIRPA SLC12A8 SLC14A2 SLC16A11 SLC22A15 SLC22A24 SLC22A8 SLC25A19 SLC25A35 SLC25A5 SLC26A8 SLC28A1 SLC2A12 SLC2A7 SLC2A8 SLC35A2 SLC35F2 SLC37A1 SLC38A10 SLC38A11 SLC45A1 SLC5A2 SLC7A13 SLC7A6 SLC8B1 SLC9B2 SLCO1A2 SLCO5A1 SLFN12 SLFN12L SLFN13 SLFN14 SLFN5 SLFNL1 SLX9 SMOC1 SMPD3 SMYD2 SNAP91 SNAPC2 SNRPA1 SNRPN SNW1 SOCS4 SORD SOS1 SPAG1 SPATA1 SPATA31E1 SPATA31F3 SPATA31G1 SPATA31H1 SPECC1 SPEN SPG11 SPIC SPMIP2 SPN SPRR2D SPRR2E SPRR3 SPTBN4 SPTBN5 SRARP SRP72 SRSF7 SS18 SSMEM1 ST18 STAB2 STARD9 STOML2 STRIP2 STX17 STYX SUGP2 SULT1C2 SUMF1 SUSD3 SVOPL SYCE1L SYCP2 SYNE2 SYNJ1 SYNPO SYNPR SYNRG TACC1 TACSTD2 TADA3 TAF5L TAOK3 TAS2R13 TAS2R14 TAS2R39 TBC1D4 TBC1D7 TBCCD1 TBCE TBX3 TCERG1 TCOF1 TCTN2 TDG TEAD4 TERF2IP TET2 TEX10 TEX29 TFDP2 TFE3 TGFB1I1 THNSL1 THRB THSD1 THSD4 TIAM1 TIGD4 TIMD4 TIMM44 TINAG TLE2 TLN2 TMC3 TMCO2 TMEM116 TMEM131L TMEM151B TMEM154 TMEM161A TMEM176A TMEM209 TMEM260 TMEM273 TMEM39B TMEM42 TMEM51 TMEM63A TMEM72 TNK1 TNRC6A TNS2 TOM1 TOP3A TOPAZ1 TPCN2 TRA2B TRIM16 TRIM25 TRIM59 TRIO TRMT5 TRPA1 TRPM8 TRRAP TSPYL5 TTC24 TTC27 TTC4 TTC7B TTF1 TTK TTN TUBA1A TUBA1C TUBGCP6 TUFT1 TULP1 TXNDC16 TXNDC2 TXNRD1 UACA UBASH3A UBASH3B UBR2 UGT1A3 UGT1A5 UGT1A7 UGT2B17 UGT2B7 UNC5C UPP2 URB1 USH2A USP43 USPL1 UTP20 VEZT VMA22 VN1R4 VPS13C VPS36 VPS45 VWA3B VWA5A VWCE WDFY4 WDR36 WDR49 WDR7 WNK2 WNT11 WWC3 XPO5 YIPF1 ZBED4 ZBTB24 ZBTB8A ZC3H15 ZCCHC8 ZDBF2 ZDHHC19 ZFP90 ZFPM2 ZFYVE19 ZFYVE26 ZKSCAN2 ZKSCAN5 ZKSCAN7 ZMYND12 ZNF146 ZNF160 ZNF292 ZNF394 ZNF454 ZNF467 ZNF629 ZNF638 ZNF646 ZNF688 ZNF729 ZNF780A ZNF780B ZNF830 ZNG1A ZNG1E ZNRF3 ZRANB3

Column: pone.0179924.s002.xlsx-NEC_MISSENSE-Unnamed_34
Genes (14): CHRNA10 CHRNA3 CLCNKA CLCNKB GRIA1 GRID1 GRM1 KCNA6 KCNG3 KCNH7 KCNH8 KCNQ2 RYR3 SCN2A

Column: pone.0179924.s002.xlsx-NEC_MISSENSE-Unnamed_35
Genes (27): ASPM ATP6V0A2 BUB1B CASR CC2D2A CLCNKA CLCNKB CLN3 COX10 EIF2B2 EIF2B5 GCDH GLI2 HGSNAT KCNQ2 MLC1 MOCS2 NIPBL NOTCH3 PEX6 RFT1 RPGRIP1L SCN2A SLC25A19 SOS1 SUMF1 TUBA1A

Column: pone.0179924.s006.xlsx-CNVs-Unnamed_11
Caption: are included within the article; the supporting additional files are presented as supplementary tables (S1–**S6**)  non-intergenic copy number variants (CNVs) specific to GAERS or NEC genome predicted using ERDS.(XLSX)  Click here for additional data file
Genes (69): ACOX3 ACOXL ADGRL3 AKAP6 APOBEC1 APOO ARHGAP25 ARL3 BCKDHB C8orf34 CACNA1F CD244 CKAP2 CYP2B6 CYP4A22 DAZL DDX51 DERL1 DMBT1 DNAI1 DPYD ENC1 ERBB4 FAF1 FAM111A FAM120A FAM234B FGF14 FHIT FRK GABRA3 GALK2 GALNT10 GLRA2 IGSF11 IL1RAPL1 IRF4 KLRC2 LRRC14 LRRCC1 MAPK10 MCC MORC1 MYO19 NDST4 NEDD4L NLGN1 OR6C65 PACC1 PCGF5 PGLYRP4 PLCL2 RPL7 RSBN1L RTN1 SCEL SLC10A2 SLF1 SLX9 SPAG16 STXBP5L SULT1C2 TDRP THRB TNFAIP8 TTC27 ZKSCAN7 ZNF438 ZNF878

Column: pone.0179924.s003.xlsx-GAERS_frameshifts-Unnamed_26
Caption: repeatmasker, accessed from the University of California, Santa Cruz (UCSC) Genome Browser (https://genome.ucsc.edu/). (See **S3 Table**)  List of genes showing likely-gene-disrupting indels in GAERS genome as compared to BN reference genome.(XLSX)  Click here for additional data file
Genes (42): ANKK1 ATP5MG CCNG1 CD96 CHIA CNTN6 CRAT CYP4A11 CYP4V2 DMAC2 DMXL1 DYNC2LI1 EYA1 FDPS FEM1C GTF3C2 HMCN2 IL20 KLHL22 MYH15 MYLK3 NAT8 NEMF NME8 OGG1 OR10G8 PKM POLR2M PTPN21 RAE1 RPGRIP1 RPS7 S100PBP SCRN2 SORL1 STAM TAS2R14 THRAP3 TIAM2 TIMM8A TMEM39B TOMM5

Column: pone.0179924.s003.xlsx-GAERS_frameshifts-Unnamed_27
Genes (41): ANKK1 ATP5MG CCNG1 CD96 CHIA CNTN6 CRAT CYP4A11 CYP4V2 DMAC2 DMXL1 DYNC2LI1 EYA1 FDPS FEM1C GTF3C2 HMCN2 IL20 KLHL22 MYH15 MYLK3 NAT8 NEMF NME8 OGG1 OR10G8 PKM POLR2M PTPN21 RAE1 RPGRIP1 RPS7 S100PBP SCRN2 SORL1 STAM THRAP3 TIAM2 TIMM8A TMEM39B TOMM5

Column: pone.0179924.s003.xlsx-GAERS_missense_indels-Unnamed_26
Genes (20): BAHCC1 CUZD1 DSP ECM2 F8 FRY ICE1 LAMA4 LRIF1 MAP1B OMD OR2F1 RAB11FIP1 RIMBP3 RSRP1 THRAP3 TTF1 UTP25 VASH2 ZNF354A

Column: pone.0179924.s003.xlsx-GAERS_missense_indels-Unnamed_27
Genes (18): CUZD1 DSP ECM2 F8 FRY ICE1 LAMA4 LRIF1 MAP1B OMD OR2F1 RAB11FIP1 RSRP1 THRAP3 TTF1 UTP25 VASH2 ZNF354A

Column: pone.0179924.s004.xlsx-NEC_frameshifts-Unnamed_26
Caption: of California, Santa Cruz (UCSC) Genome Browser (https://genome.ucsc.edu/). (See S3 Table for GAERS- and **S4 Table**)  List of genes showing likely-gene-disrupting indels in NEC genome as compared to BN reference genome.(XLSX)  Click here for additional data file
Genes (51): ACSM5 AFDN ALDOA ATP6V0A2 BSCL2 CASP3 CLGN COMMD9 CUZD1 DNAJC19 DSC2 EPHX1 HELZ2 INF2 KANSL2 KICS2 LAP3 LETM2 LTAP1 LTBP4 MAT2B MEGF8 MGAT4A MLC1 MTARC2 OOSP2 OR4F6 OR5P2 PDZK1 PGLYRP3 PRMT3 RBPJ REX1BD RFC4 RSPH10B2 SARS2 SCUBE2 SETD1B SHISA4 SIAE SNURF TIMD4 TINAG UGP2 USP40 WDR36 ZC3H11A ZC3H15 ZDHHC19 ZNF780A ZPR1

Column: pone.0179924.s004.xlsx-NEC_frameshifts-Unnamed_27
Genes (50): ACSM5 AFDN ALDOA ATP6V0A2 BSCL2 CASP3 CLGN COMMD9 CUZD1 DNAJC19 DSC2 EPHX1 HELZ2 INF2 KANSL2 KICS2 LAP3 LETM2 LTAP1 LTBP4 MAT2B MEGF8 MGAT4A MLC1 MTARC2 OOSP2 OR4F6 OR5P2 PDZK1 PGLYRP3 PRMT3 RBPJ REX1BD RFC4 RSPH10B2 SARS2 SCUBE2 SETD1B SHISA4 SIAE TIMD4 TINAG UGP2 USP40 WDR36 ZC3H11A ZC3H15 ZDHHC19 ZNF780A ZPR1

Column: pone.0179924.s004.xlsx-NEC_missense_indels-Unnamed_26
Genes (26): ALPK2 APBA1 ATP6V0A2 CSPG5 DTNA FZD6 HMCN2 LGR6 LMNB1 MAML3 MED12 MGAT4A MICALL2 MS4A3 MYT1 PLD4 PSMD8 PSME1 SETD2 TBP TOM1 TTC4 VWA5A YLPM1 ZBTB3 ZKSCAN5

Column: pone.0179924.s004.xlsx-NEC_missense_indels-Unnamed_27
Genes (25): ALPK2 APBA1 ATP6V0A2 CSPG5 FZD6 HMCN2 LGR6 LMNB1 MAML3 MED12 MGAT4A MICALL2 MS4A3 MYT1 PLD4 PSMD8 PSME1 SETD2 TBP TOM1 TTC4 VWA5A YLPM1 ZBTB3 ZKSCAN5

Column: pone.0179924.s001.xlsx-GAERS_LGD-Unnamed_30
Caption: are included within the article; the supporting additional files are presented as supplementary tables (**S1**)  List of genes showing gain or loss of stop codon, or splice acceptor/donor site in GAERS compared to BN reference genome.(XLSX)  Click here for additional data file
Genes (38): ADORA3 ARAP3 ATF2 BAZ2B CLEC6A DNM3 DTL EIF5 FRAS1 FRRS1 GLRX2 GOLIM4 GPATCH4 KICS2 LRRC37A3 MAN2B2 MAP3K5 MARCHF3 MARK1 MYH15 PLXDC1 PRL PSEN2 PTK7 RDH16 RPL13 SDHAF4 SETD1B SETD2 SMOC1 SOX4 STX8 TANK TAS2R14 TTN TYMP XRN1 ZKSCAN7

Column: pone.0179924.s001.xlsx-GAERS_MISSENSE-Unnamed_30
Genes (1082): A1BG AASDH ABCB5 ABCC10 ABCG5 ABI3BP ABLIM2 ABTB3 ACAT2 ACE2 ACIN1 ACKR1 ACKR5 ACOT2 ACOX3 ACSM1 ACSM2A ACSM5 ACTR10 ADAMTS16 ADAMTS2 ADAMTS4 ADAMTS5 ADAMTS7 ADAMTSL5 ADH4 ADRA1A ADTRP AFDN AGMO AKAP10 AKIP1 ALDH2 ALDH3A1 ALDH6A1 ALDH9A1 ALDOA ALKBH1 ALKBH4 ALPK2 ALPK3 AMY2A ANK2 ANKRD28 ANPEP AP4E1 AP5M1 APC2 APLF APOB APOBEC4 APOO AQP9 ARAP3 ARHGAP20 ARHGAP22 ARHGAP23 ARHGAP30 ARHGAP31 ARHGAP5 ARHGEF5 ARID3C ARMCX2 ARMCX5 ARPC1A ARRB2 ARSB ATAD2 ATAD5 ATF7IP2 ATG16L2 ATG4B ATM ATP1B4 ATP4A ATP6V0A4 ATR ATRX AURKB B3GNT3 BAAT BACH1 BANK1 BBS5 BCOR BLZF1 BMP8B BNC1 BORA BRCA2 BRIP1 BTBD17 BTD BTK BUB1B C11orf16 C11orf24 C17orf100 C1QTNF2 C1orf115 C1orf116 C1orf87 C2CD3 C2orf78 C4BPA C4BPB C6orf118 C6orf132 CA5B CA9 CACNA1H CALCOCO2 CAMKK2 CAMTA2 CAPN13 CARD11 CASP1 CASQ2 CASR CBLC CCDC121 CCDC14 CCDC141 CCDC15 CCDC152 CCDC190 CCDC86 CCDC87 CCDC9B CCL1 CCL2 CCN1 CCNDBP1 CCRL2 CCSER2 CD163 CD209 CD244 CD300C CD48 CD72 CD84 CD8A CD8B CD96 CD99L2 CDAN1 CDC42BPA CDC6 CDCA7L CDCP1 CDH11 CDH20 CDK7 CDRT15L2 CDV3 CEACAM1 CEACAM19 CEACAM21 CEACAM4 CEACAM5 CEACAM7 CEBPZ CELSR1 CEMIP2 CENPC CENPF CENPI CENPW CEP128 CEP152 CEP162 CEP68 CERCAM CES1 CFAP54 CFAP73 CGREF1 CHI3L1 CHIA CHMP5 CHRNA6 CHRNE CHST6 CHST9 CIB4 CLCA2 CLCA4 CLCN1 CLDN15 CLEC16A CLEC1B CLEC4A CLEC7A CLIP1 CLSPN CLTRN CLYBL CMTM7 CMYA5 CNKSR3 CNTNAP2 CNTNAP5 COBLL1 COG7 COL14A1 COL15A1 COL18A1 COL19A1 COL21A1 COL22A1 COL24A1 COL4A4 COL6A3 COL7A1 COLQ COQ6 COQ8B CPED1 CPSF4 CPXM2 CR1 CR2 CRACDL CRAT CRB1 CRISPLD1 CRNN CRTAM CSMD2 CSPG4 CSPP1 CT55 CTBS CTC1 CTIF CTR9 CTSF CUX2 CUZD1 CWC25 CXCL16 CYP2B6 CYP2J2 CYP4A11 CYP4A22 DAB1 DACT1 DCAF4 DCAF5 DCAF8L2 DCHS2 DCK DDI1 DDX20 DDX41 DDX6 DDX60 DENND2D DGKI DHRS7B DHRS7C DHX37 DIP2A DIPK2A DIS3 DLC1 DLGAP2 DMAC2 DMBT1 DMD DMPK DMXL1 DNAH11 DNAH7 DNAH8 DNAH9 DNTTIP2 DOCK3 DOCK7 DPH7 DPP4 DPYD DRC10 DSC2 DSC3 DSG2 DSG3 DTL DUOX1 DUS4L DUSP16 DYDC1 DYDC2 DYM DYTN EFCAB6 EFCC1 EGFR EHD3 EIF5 EIF5B ELN EMILIN1 EML5 ENC1 ENPP1 ENPP3 EPB42 EPHX3 EPS8 ERC1 ERCC6 ERP27 ERRFI1 ESAM ESPNL ETV2 EVA1C EXOC3L2 EXPH5 FAM124B FAM135A FAM135B FAM13A FAM149A FAM216A FAM234B FAM3B FANCE FAT1 FBL FBN1 FBXL14 FBXO30 FBXO38 FBXW12 FCGR2B FCHSD1 FCMR FDPS FER1L5 FGD3 FGD6 FHOD3 FIP1L1 FIRRM FLG FLG2 FMO4 FNBP1 FNDC1 FOLR1 FPR2 FRAS1 FREM3 FRG1 FRY FRZB FSIP1 FSTL1 FUS G0S2 GALM GALNT15 GALNT5 GANC GART GAS2L3 GBP1 GCDH GCGR GDAP1 GEMIN8 GEN1 GFRAL GGA3 GGACT GGCX GHR GIMAP4 GIMAP5 GLE1 GLG1 GLRX2 GLRX3 GLT1D1 GNL2 GPATCH4 GPATCH8 GPC3 GPHRB GPKOW GPNMB GPR137C GPR142 GPR15 GPR155 GPR183 GPR35 GPRASP1 GPRASP2 GPSM2 GPX8 GRAMD2B GRIN3B GSDMA GSDME GSTM5 GSTP1 GUCA1B GUCY1A1 GUCY2C H2BC12 HACL2 HAUS5 HAUS8 HAVCR2 HCAR1 HCFC2 HDAC3 HECW2 HEMK2 HFM1 HHAT HIVEP1 HIVEP2 HLA-B HMCN1 HMCN2 HMMR HNRNPA1 HNRNPM HOXB5 HRH1 HRH4 HSD17B4 HSD3B7 HSDL1 ICE1 IFNAR1 IFNGR1 IGF2R IGFLR1 IGSF23 IKZF3 IL19 IL20RA IMPG1 INPP1 INPPL1 INTS2 IQGAP1 ITGAL ITGAX ITGB4 ITGBL1 ITLN1 ITM2A ITPRID1 JADE2 KANSL2 KCNA10 KCNAB1 KCNH8 KCNK6 KCNMB2 KCP KCTD1 KEL KIAA0586 KIAA1549 KICS2 KIF17 KIF18B KIF1A KIF2B KIF5B KLKB1 KLRB1 KLRC1 KLRC4 KLRD1 KLRK1 KNL1 KNOP1 KPRP KRTAP13-4 KRTAP15-1 KRTAP19-6 KTN1 KYAT1 LAD1 LAMA3 LAMA4 LCE1D LDLRAD1 LGALS3 LINGO4 LMAN1 LNX1 LONRF1 LRCH1 LRIF1 LRP1B LRRC1 LRRC37A3 LRWD1 LTF LTN1 LY75-CD302 LYST LYVE1 M6PR MAB21L4 MAGEB18 MAGEB6B MAGI3 MAGT1 MALT1 MAN2B2 MANBA MAP1B MAP3K4 MAP3K5 MAP9 MARCHF3 MBD3L3 MCEMP1 MCM3AP MCM9 MDH1B MECR MED15 METTL2A METTL4 MGAM MICALL2 MICB MIF MINAR1 MINDY1 MKI67 MLH1 MLKL MLPH MMACHC MMP11 MOGAT1 MORN1 MOSPD2 MPDU1 MPHOSPH9 MRGPRD MRPL10 MRPL18 MRPL41 MRPL44 MRPL46 MRPS18A MS4A14 MSL1 MTF2 MTFP1 MTNR1A MUC21 MUTYH MX1 MYH13 MYH15 MYO1B MYO5B MYO5C MYOC N4BP2L2 NAPEPLD NARS1 NBN NCAN NCOA2 NCOR1 NCOR2 NCS1 NEIL3 NEK2 NEMF NEXMIF NIBAN2 NIBAN3 NID1 NIN NIP7 NIT1 NIT2 NLRP1 NOS2 NOX3 NPC1 NRG1 NRSN1 NSL1 NSUN3 NT5C2 NUDCD3 NUDT8 NUMB NUP210 NUSAP1 NXF2B NXPE4 NYAP2 OAS1 ODAM ODC1 OFD1 OGDHL OLFML2B OPA1 OR10A4 OR10G2 OR10G6 OR10J5 OR10Z1 OR11H4 OR12D1 OR14A16 OR14J1 OR1F1 OR1G1 OR2A1 OR2A14 OR2A25 OR2A42 OR2A5 OR2A7 OR2F1 OR2G3 OR2J3 OR2M2 OR2T1 OR2Y1 OR4D5 OR51A7 OR51B6 OR51C1 OR51E2 OR51G2 OR51I2 OR51V1 OR52A1 OR52A5 OR52E2 OR52M1 OR5P2 OR5P3 OR6B2 OR6B3 OR6S1 OR7A5 OR8A1 OR8B12 OR8B2 OR8B4 OR8B8 OSMR OTUD7B OXA1L P2RY4 PACC1 PACSIN3 PALM3 PAPLN PAQR9 PARPBP PATJ PCDH15 PCDHGA10 PCDHGA11 PCDHGA7 PCDHGA8 PCDHGA9 PCDHGB6 PCDHGB7 PCM1 PCNT PCNX4 PDC PDGFRL PDIA4 PDILT PDZK1 PDZRN4 PER2 PER3 PERM1 PES1 PEX19 PGM2L1 PHC2 PHYHD1 PIGW PIK3CA PIK3R2 PIK3R6 PIP PIP5K1A PKHD1 PKHD1L1 PKM PLA2G3 PLA2G4A PLCH2 PLCXD2 PLD1 PLEKHG5 PLG PLOD2 PLSCR4 PLXDC1 PLXNB1 PNMA8B PNP PNPLA7 PNPLA8 POLE POLH POLR2M POLR3G PP2D1 PPIG PPOX PPP1R37 PPP1R3F PPP4R3C PPP6R2 PRAG1 PRAMEF10 PRAMEF12 PRDM14 PREB PRG4 PRKD1 PRL PROM2 PRRC2C PRRT3 PRSS1 PRSS12 PRSS3 PRSS58 PSD2 PSG6 PSG7 PTCD1 PTCD3 PTK2 PTPN14 PTPN21 PTPN4 PTPRF PTPRO RAB11FIP1 RAB2B RAB32 RAB7A RAD51 RAD54B RAD54L RADIL RAE1 RALGDS RAMP1 RANGAP1 RAPGEF4 RASA4B RBAK RBBP6 RBM12B RBM44 RCN2 RDH12 RDH16 RECQL5 REV3L RFT1 RFXANK RGS13 RHCE RIOX2 RLIM RNF11 RNF144B RNF169 RNF213 ROBO4 ROR1 RPS6KC1 RPTN RREB1 RRP15 RRP1B RSAD2 RSL1D1 RSPH6A RSPO2 RSRP1 RTN4IP1 RTP3 RUBCNL RUNX2 RXFP1 S100PBP SACK1B SACK1G SAP30 SART1 SBF1 SCAP SCARF2 SCG3 SCGB1D1 SCGB3A1 SCPEP1 SCRN2 SDCCAG8 SDK1 SEBOX SEC14L2 SECTM1 SEMA3D SEMA4D SEMA6D SENP6 SERHL2 SERPINE1 SERPINI2 SERTAD4 SETD1B SETD2 SFPQ SGCA SH2D3C SH2D7 SHMT1 SHPRH SIKE1 SKI SLAMF7 SLAMF8 SLC16A5 SLC17A2 SLC17A3 SLC1A5 SLC22A15 SLC22A3 SLC22A8 SLC25A34 SLC25A48 SLC25A5 SLC26A4 SLC27A2 SLC2A2 SLC35D4 SLC35F1 SLC38A10 SLC38A6 SLC5A2 SLC5A4 SLC5A5 SLC60A2 SLC7A4 SLF1 SLITRK6 SMARCC1 SMCO3 SMG7 SMIM5 SMOC1 SMR3B SMYD2 SNAP91 SNCAIP SNRNP48 SNX31 SON SORCS2 SORL1 SPATA31E1 SPATA31G1 SPATA45 SPECC1 SPEN SPIN2B SPPL2A SPRR2E SPSB3 SPTA1 SREK1 SRPX ST13 STAB1 STARD8 STARD9 STPG1 STX8 SUSD2 SUSD3 SYCP3 SYNE1 SYNE4 SYNJ2 SYNJ2BP SYTL3 SZT2 TACC2 TAF1 TAGAP TAS2R1 TAS2R10 TAS2R13 TAS2R14 TAS2R39 TAS2R40 TAS2R42 TAS2R60 TAS2R7 TBC1D23 TBC1D5 TBC1D9 TBCA TBCK TBX3 TCAF1 TCAF2 TCERG1 TCF3 TCF4 TCF7 TCHH TCTN1 TDP2 TECTA TEPSIN TERF2 TET2 TEX14 TEX55 TGM4 TGM5 THADA THRA TIAM1 TIAM2 TIMD4 TIMM23 TJP1 TJP3 TLK1 TLR3 TMC5 TMEFF2 TMEM102 TMEM116 TMEM125 TMEM131 TMEM131L TMEM144 TMEM160 TMEM176A TMEM221 TMEM39A TMEM45A TMEM62 TMEM67 TMEM82 TMEM89 TMPRSS9 TOP3A TPCN2 TPST2 TRAF3IP3 TRHR TRIM21 TRIM65 TRIM66 TRMT10A TRMT1L TRMT2B TRMT5 TRPV2 TRPV6 TRUB2 TSPAN31 TTBK1 TTC24 TTC32 TTC9C TTLL10 TTN TUBB6 TUT1 TXNDC16 TXNDC2 TXNDC9 TYMP UBB UBR2 UGT2A3 UMODL1 UNC13B UNC13C UNC13D UPK1A USH2A USP20 USP26 USP32 USP38 USP43 UTP14A UTP14C UTP20 UXT VEGFD VEPH1 VEZT VKORC1L1 VMA12 VN1R4 VPS13B VRK2 VSIG10 VSTM4 WBP11 WDFY1 WDR49 WDR72 WHAMM WNK2 WRAP53 XPNPEP2 XPO5 XRN1 ZBED4 ZC3H11A ZC3H15 ZC3HAV1 ZFP14 ZFP62 ZFP82 ZFYVE26 ZHX1 ZIC3 ZMYM1 ZNF112 ZNF184 ZNF208 ZNF212 ZNF233 ZNF296 ZNF354B ZNF471 ZNF48 ZNF490 ZNF493 ZNF512B ZNF541 ZNF567 ZNF568 ZNF569 ZNF616 ZNF629 ZNF644 ZNF687 ZNF764 ZNF829 ZNF879 ZP1 ZSCAN12 ZSCAN20 ZXDC ZYG11B

Column: pone.0179924.s001.xlsx-GAERS_MISSENSE-Unnamed_34
Genes (10): ANK2 CACNA1H CHRNA6 CHRNE CLCN1 KCNA10 KCNAB1 KCNH8 KCNK6 KCNMB2

Column: pone.0179924.s001.xlsx-GAERS_MISSENSE-Unnamed_35
Genes (21): ARSB ATR ATRX BTD BUB1B CACNA1H CASR CEP152 CNTNAP2 COG7 COL18A1 DPYD FOLR1 GCDH GPC3 MPDU1 NPC1 PCNT RFT1 TCF4 TMEM67
